Paper: PMC11193266
Gene lists read by software from the paper's tables and supplementary files (Rummagene). Names were converted to human gene symbols, whatever the organism studied; row order is not kept.

Column: 13195_2024_1503_MOESM1_ESM.pdf-0-Gene_ID
Genes (20): NRGN, YWHAE, STX7, APP, STX1B, GM2A, SNCG, LAMP2, NPTXR, AP2B1, SCG2, NPTX1, YWHAH, CHGA, YWHAZ, CPLX2, NPTX2, SNCB, CTSF, VGF
